Paper: PMC6097445
Gene lists read by software from the paper's tables and supplementary files (Rummagene). Names were converted to human gene symbols, whatever the organism studied; row order is not kept.

Column: 12891_2018_Article_2218.nxml--Unnamed_0
Caption: were present within the evaluation area in 60% (42/70) of cervical vertebrae and 64% (**1**)  Number of exposed nutrient foramina and mean distance from foramina to the bony landmarkC3C4C5C6C7
Genes (5): C7, C6, C5, C4A, C3
